Paper: PMC6724607
Source: Rummagene, which extracts columns of genes from supplementary tables. Genes are given as human symbols even where the study used another organism, and not in the table's order.

Column: mbc-30-1249-s003.xlsx-GEFs-Unnamed_5
Caption: Click here for additional data file
Genes (15): CYTH1, IQSEC2, PSD2, GBF1, PSD, PSD4, FBXO8, IQSEC1, PSD3, CYTH4, CYTH2, ARFGEF1, ARFGEF2, IQSEC3, CYTH3

Column: mbc-30-1249-s002.xlsx-GTPases-Unnamed_2
Caption: Click here for additional data file
Genes (12): ARL4A, ARL11, ARL10, ARL5C, ARL5A, ARL4C, ARL3, ARL2, ARL1, ARL5B, ARL14, ARL15

Column: mbc-30-1249-s002.xlsx-GTPases-Unnamed_5
Caption: Click here for additional data file
Genes (29): ARL11, ARL16, ARL13B, ARL8A, ARF1, ARFRP1, SAR1A, ARF5, ARL3, ARL4C, ARL5C, ARL9, ARF6, ARL10, ARF4, ARL4D, ARL14, ARL2, ARL13A, ARF3, ARL4A, ARL6, ARL15, ARL5A, ARL8B, ARL5B, TRIM23, SAR1B, ARL1

Column: mbc-30-1249-s004.xlsx-GAPs-Unnamed_5
Caption: Click here for additional data file
Genes (27): SMAP2, GIT2, ACAP3, ADAP1, GIT1, ADAP2, ASAP3, ARFGAP2, ARAP2, AGAP3, ACAP2, ELMOD2, ARFGAP3, RP2, ASAP1, ARAP3, AGFG2, ARFGAP1, ASAP2, ELMOD3, AGAP1, ARAP1, AGAP2, ACAP1, SMAP1, ELMOD1, AGFG1

Column: mbc-30-1249.nxml--GTPase
Caption: result in embryonic lethality or organ-specific defects, with links to a variety of diseases (**Table 4**)  Phenotypes of mice with mutations/deletions of ARF family GTPasesARF1ARF4ARF6ARL3ARL4ARL6 (BBS3)ARL13B(a GEF of ARL3)ARFRP1
Genes (6): ARF4, ARL4A, ARF6, ARF1, ARFRP1, ARL3
